Paper: PMC10245954
Source: Rummagene, which extracts columns of genes from supplementary tables. Genes are given as human symbols even where the study used another organism, and not in the table's order.

Column: media-1.xlsx-Variants-Gene
Caption: (see Methods section), we retained 2,008 variants in 597 matrisome genes for association testing (**Supplemental Table 1**)
Genes (569): HTRA3, CLCF1, EMCN, AEBP1, IGFBP3, CCL25, MFGE8, COL23A1, NTN4, THBS3, ADAM17, CLC, BRINP2, TGM6, BMP6, CLEC12B, ITIH3, COL4A1, EMILIN1, VWDE, IFNK, LEFTY2, SERPINB3, IL24, CLEC2A, GDF3, LOXL3, S100A3, TNFSF14, NRG1, SEMA6A, ADAMTS20, SERPINA5, TNFSF13, MMP3, ANGPTL5, COL5A1, PAPPA, TNFSF15, POMZP3, OTOL1, CTSB, IL38, SERPINA3, BCAN, EMILIN3, PLAT, AGT, COL5A2, ZP2, INSL3, COL15A1, COL24A1, MEP1B, HRG, LTBP2, PAPLN, MEGF8, EGFL8, OMD, TNN, COL7A1, NELL2, MATN4, LOX, IMPG1, CRISPLD2, ASPN, CCL11, SEMA5B, ISM1, WFIKKN2, A2ML1, IL9, TPO, CELA3B, ADAMTS2, ADAMTS14, PODN, SFTPD, IGSF10, SEMA3F, MMP14, ADAMTS12, CSPG5, CST9L, PIK3IP1, CHRD, FGF23, THBS1, LGALS14, BSPH1, ADAMTSL4, CLEC7A, ADAM29, ADAMTS3, VWA3B, FRZB, DSPP, BMP4, FGFBP3, WNT8B, CCL23, CRNN, HPSE2, CST2, COLEC12, RSPO1, SEMA5A, MUC16, FBN3, MUC4, CLEC10A, VWA5B1, S100A7, ADAM12, CCL22, ECM2, PARM1, PCOLCE, SERPINA1, HGFAC, LOXL4, GPC5, F13A1, MATN3, MSTN, SEMA4A, CCL8, SERPINA6, MASP1, ADAMTS10, SPOCK3, SEMA4D, TLL1, EMID1, CLEC1A, CTSE, PI3, IGFBP1, PDGFD, TLL2, EGFLAM, FGF5, S100A2, TSKU, COL6A1, FBLN7, CCN5, IL11, REG1B, CLEC17A, MEPE, ELN, COL11A1, ADAM28, COL27A1, CST5, SDC2, COL4A3, EGLN2, PLG, TECTA, AMBN, COL6A6, SCUBE1, SPON2, BMP8B, FGF6, MUC1, PLXNA4, IL16, ST14, COLEC11, BMP3, ANGPTL4, SEMA6C, NCAN, PRSS3, VWA2, IFNA1, SPAM1, LAMA1, COL9A3, SEMA3A, C1QTNF1, CCL27, SERPINB2, IL1A, MMP20, COL9A1, ZP1, SERPINB12, FREM2, PLXNB1, CLEC4F, COL14A1, IGFBP7, LGALS9, SVEP1, ADIPOQ, CTSG, CST3, CXCL2, CLEC19A, FLG, FCN3, SFTPB, IL34, CCL24, MMP8, NRG2, IFNA10, F2, NODAL, EGLN1, NRTN, ANXA13, CTSS, MUC19, HRNR, CCN4, CPAMD8, PRG3, ECM1, IFNA21, NTN5, SNED1, NID2, TNXB, MUC15, COL6A3, CSHL1, FN1, ADAMTS7, SLIT1, PLOD1, ADAMTS1, SFTPA1, FGL1, ISM2, INSL5, HPSE, CLEC2D, CPN2, NID1, MUC7, WNT2B, TNR, TNC, FBLN1, CCL15, VWA3A, COL3A1, MMP17, POSTN, SDC3, PLXNC1, FCN2, ADAMTSL3, ANXA10, AMBP, CCL14, COL6A5, VWC2, LMAN1L, ADAM21, CCL16, SERPINE1, SERPINB7, SERPINI1, CD109, IL13, MMP10, OGFOD1, FAM20A, MUC13, TCHH, CCL17, A2M, FNDC7, MST1, TGM4, HGF, ADAM7, VWA7, CRELD1, COL28A1, SERPINF1, MASP2, FREM3, LTBP1, SEMA3D, MMRN1, C17orf58, ADAM33, THBS4, MUC22, PAMR1, CXCL3, VIT, ITIH4, CRLF1, COL22A1, ASTL, SFRP5, FGA, TMPRSS15, SRGN, EMILIN2, ADAMTS5, C1QTNF4, HYAL4, C1QTNF9B, MUC5B, CELA2B, MEGF10, CTSC, ITIH2, MMP11, CLEC4A, CILP, MATN2, P4HA3, S100A5, COL17A1, NGF, NPNT, REG4, LAMB4, LTBP3, CXCL11, ADAMTS18, ADAM18, SFRP1, MMRN2, ITLN1, OTOG, ADAMTS16, BTC, COL9A2, CST9, MEGF11, LAMB2, ADAMTS13, ADAMTS8, VWF, ADAM30, INS-IGF2, SFRP2, SEMA4B, HSPG2, FNDC1, VWA5B2, WNT9B, CCL26, IL12B, MUC12, FBN2, CLEC4M, MMP1, HYAL1, IFNA17, KNG1, IGFBP5, OVGP1, PRELP, THSD4, SEMA3E, ZFP91, SBSPON, CDCP2, CCL4, TINAG, ANXA9, COLQ, ANGPTL6, CSF1, SCUBE2, TGM1, KAZALD1, CHRDL2, SEMA6D, ADAM22, CSF2, SULF2, SERPINB11, ANXA11, SPP1, IMPG2, MMP27, TGM5, DMBT1, CLEC4G, EYS, CTHRC1, SFRP4, SERPINA11, MMP15, VTN, PODNL1, IFNA4, ITLN2, PRG4, MUC2, BMP1, MUC3A, SERPINF2, COL4A4, ADAMDEC1, LAMB1, MMP7, LAMA3, PZP, COL11A2, MEP1A, RSPO2, LAMA4, SERPINB8, ANGPT1, PRSS12, MUC17, FGF14, LAMC3, VCAN, EREG, IBSP, EPYC, SERPINB10, LAMB3, FNDC8, ADAMTS9, CST1, COL10A1, ADAM19, DMP1, TGM7, ZP4, FBLN2, BMP8A, FRAS1, ARTN, FGL2, SPARCL1, PLXDC1, COL12A1, CSTL1, LOXL1, CCN6, PLXDC2, ELSPBP1, BMP10, CRIM1, LEFTY1, VWA5A, CLEC1B, LGI2, SERPINA10, SEMA4G, MMP9, PCOLCE2, BDNF, HYAL3, ADAMTS4, SFTA2, NELL1, SERPING1, MMP26, IFNE, SERPINB13, TNFAIP6, LMAN1, C1QTNF9, CLEC4D, ADAM15, LGALS8, CTSH, ANXA2, GDF15, SFTPA2, FLG2, PLXND1, PLAU, ADAMTS19, RSPO4, ZP3, ITIH1, HMCN1, ADAMTS17, EGF, ADAMTSL1, TGFB1, SERPINE3, SERPINB6, CELA1, WNT16, COL4A2, HYAL2, KITLG, LTA, F13B, NRG3, ABI3BP, ANXA3, C1QTNF6, IL19, MUC6, PLXNA2, ANXA4, IL3, COL21A1, CLEC4C, CLEC18A, COL2A1, CRIPTO, LAMC2, EBI3, FGF21, ITIH5, SERPINI2, TGM3, GLDN, CSPG4, SDC4, PCSK5, SLIT3, MGP, WNT10B, FREM1, S100Z, GDF1, COL5A3, CLEC3B, MBL2, LPA, GPC1, ACAN, MUC21, LGALS12, CLEC12A, BMP2, ZPLD1, HABP2, COL25A1, SPARC, LOXL2, SERPINB5, SDC1, COL16A1, IL17F, FGB, EGFL7, RPTN, SERPINA9, GPC6, PXDNL, S100A7A, COL18A1, LAMA2, IFNA16, FGFBP2, LGALS3, CLEC3A, LAMC1, HAPLN3, CSTA, RELN, TINAGL1, COL1A2
